Source: Rummagene, which extracts columns of genes from supplementary tables. Genes are given as human symbols even where the study used another organism, and not in the table's order.

Genes (10): BRCA1 TWIST1 RASSF1 CDH1 DAPK1 CDKN2A GSTP1 ESR1 APC RARB
Column: v1.xml-Table_3-Unnamed_0

Paper: PMC7147530
